Paper: PMC11807765
Gene lists read by software from the paper's tables and supplementary files (Rummagene). Names were converted to human gene symbols, whatever the organism studied; row order is not kept.

Column: CTM2-15-e70228.nxml-TABLE_1-Gene
Genes (6): METTL3 METTL14 PRKDC YTHDF1 YTHDF2 GAPDH
